Paper: PMC12787141
Gene lists read by software from the paper's tables and supplementary files (Rummagene). Names were converted to human gene symbols, whatever the organism studied; row order is not kept.

Column: jcm-15-00146.nxml-Table_5-Gene
Genes (23): ACADS, AR, CLN5, COQ8A, CYP7B1, FXN, GAA, GBE1, GLRA1, KIF1A, KIF5A, LIG3, MFN2, MT-ATP6, MT-ND4, PAH, PANK2, PYGM, SPG7, SUMF1, TMEM70, TWNK, VPS13A
